Paper: PMC7176350
Source: Rummagene, which extracts columns of genes from supplementary tables. Genes are given as human symbols even where the study used another organism, and not in the table's order.

Column: hyp-75-1213-s002.docx-1-Coded_protein
Genes (10): CCL2 COL1A1 CXCL1 CXCL10 EDNRA EDNRB HAVCR1 HCAR1 HPRT1 TBP
